Paper: PMC7445027
Gene lists read by software from the paper's tables and supplementary files (Rummagene). Names were converted to human gene symbols, whatever the organism studied; row order is not kept.

Column: SCT3-9-1085-s001.docx-0-Gene
Caption: (Bioline #BIO‐21108) following the manufacturer's instructions. Oligonucleotides used for amplification are provided in Table **S2**  Table S2. Primers used for RT‐PCR  Click here for additional data file
Genes (20): CIITA, DLK1, FOXG1, FZD5, GSX2, HLA-DQA1, IL1RAP, MAP2, NKX2-1, OTX2, PARM1, PAX6, PLPP4, PODXL, PROM1, SIX3, SLC1A3, SOX1, SPP1, VAX1
